Paper: PMC11725030
Source: Rummagene, which extracts columns of genes from supplementary tables. Genes are given as human symbols even where the study used another organism, and not in the table's order.

Column: mmc1.xlsx-Downregulated_DEGs-Gene_symbol
Genes (163): ABCC2 ACSS2 ADAM19 ADGRG1 AFAP1L2 AMACR ANO8 ANXA2R APOL6 AR ARHGEF40 ARL17B ARRDC3 BCL3 CCNE1 CCNG2 CDH11 CDKN1C CEMIP CLDN4 CNIH3 COL6A1 CPEB2 CRYBG1 CXXC4 CXXC5 DDAH2 DDIT4 DDR1 DDX60 DPYSL2 EGLN3 EREG ETV1 F13A1 F2RL1 FAM20C FAM222A FDFT1 FGFR3 FOXQ1 FSIP2 FZD8 GALNT4 GAS2L1 GPC1 GPRC5C HES1 HIF1A HMGCR HMGCS1 HMOX1 HR ID1 ID4 IDH1 IDI1 IER3 IER5L IFIT1 IFIT2 IFIT3 IGFBP4 INAVA INHBE INSIG1 IRF2BPL ITGA2 ITGB4 JAG1 KCNN4 KLF2 KLF9 KLHL4 KRT16 LFNG LIPG MAML3 MARCKSL1 MLPH MSMO1 NES NGEF NKX2-1 NLGN1 NPIPA3 NR1D1 NR2F1 NRG1 OASL OLFML2A PDE4B PEG10 PFKFB4 PGF PHLDA1 PIK3C2B PIK3R3 PIR PLEKHH3 PLXND1 POU3F2 PRAG1 PRICKLE2 PSCA PTGES PTPRJ PTX3 RHOB RIGI RUNX2 SAMD9L SDC2 SEMA4B SEMA6B SERPINA5 SH2B3 SH3PXD2B SHISA3 SHROOM2 SLC20A1 SLC26A6 SLC2A3 SLC44A5 SLC6A19 SLCO4A1 SLITRK6 SMAD6 SMIM14 SNPH SOX12 SOX13 SPRY1 SPRY4 SQLE SSBP2 ST3GAL5 TENT5C TMEM140 TNFSF18 TOX2 TRIB2 TSC22D1 TSPAN15 TUBA1A TUBA1B TUBA1C TUBA4A TUBB TUBB2A TUBB3 TUBB4A TUBB4B TUBB6 UCN2 UNC5B VEGFA WNT5A WNT7B WWTR1 ZCCHC24 ZMIZ1 ZNF608

Column: mmc1.xlsx-Upregulated_DEGs-Gene_symbol
Genes (124): ABL2 ACTG1 ADAMTS6 ADRB2 AKAP12 ALOXE3 ALS2CL AMOTL2 ANKFN1 ANKRD1 ANOS1 ANXA3 AOX1 ARG2 ARHGAP22 BCL2A1 BEST3 C3orf52 CALD1 CASP4 CASR CCDC136 CCN1 CCN2 CD274 CILP2 CLDN1 CLK1 CLK3 CLK4 CLMB CREB5 CSRNP1 DAPK3 DKK1 DNHD1 DUSP1 DUSP3 EDN1 EPG5 ERCC2 ESM1 FAAH FGF1 FGF5 FHL2 GBP1 GLIPR1 GPR176 GPRC5A HDAC5 HDAC9 HSPA6 IL24 IL32 IL6R INSYN2B KCNQ3 KRT34 KRTAP2-3 KRTAP4-8 LAMA1 LATS2 LCP1 LIMA1 LOC100653049 LRRC20 LTB4R MAFF MAP3K7CL MB21D2 MGLL MYL9 NEDD4L NEXN NFATC2 NGF NIPAL1 NLRP1 OSBP2 PEAR1 PHOSPHO2-KLHL23 PLCXD1 PLD6 PPP1R15A PROSER2 PRPF40B PTPRR RELN RIMS2 RND3 RPS6KL1 RUSC2 SAMD4A SARM1 SERPINE1 SH2D5 SHANK1 SHANK2 SIM2 SLAMF7 SLC16A8 SLC39A13 SLC5A4 SLC8B1 SMIM38 SNAPC1 SPOCD1 ST6GALNAC5 STARD13 STX3 SYT15 TAGLN TENM4 TMEM154 TMEM45B TNFAIP1 TNFAIP3 TPM4 TVP23C-CDRT4 UAP1 UGCG VCAN WNK4
